Gene lists read by software from the paper's tables and supplementary files (Rummagene). Names were converted to human gene symbols, whatever the organism studied; row order is not kept.

Genes (6): ACSL4, FTH1, GAPDH, GPX4, PTGS2, SLC7A11
Column: ao4c07198.nxml-Table_1-Genes

Paper: PMC11780420
